Source: Rummagene, which extracts columns of genes from supplementary tables. Genes are given as human symbols even where the study used another organism, and not in the table's order.

Genes (20): EMCN, MUC1, MUC12, MUC13, MUC15, MUC16, MUC17, MUC19, MUC2, MUC20, MUC21, MUC22, MUC3A, MUC3B, MUC4, MUC5AC, MUC5B, MUC6, MUC7, MUC8
Column: cmar-13-3271.nxml--Gene_Symbol
Caption: essential targets for prevent progression and metastasis of various type of cancers include CRC. **Table 2**  Therapeutic Targets of Mucins in Several Cancer TypesMuc1MUC1MUC7MUC13MUC16MUC18

Genes (5): MCAM, MUC1, MUC13, MUC16, MUC7
Column: cmar-13-3271.nxml--Mucins
Caption: essential targets for prevent progression and metastasis of various type of cancers include CRC. **Table 2**  Therapeutic Targets of Mucins in Several Cancer TypesMuc1MUC1MUC7MUC13MUC16MUC18

Paper: PMC8053700
